Paper: PMC10992436
Gene lists read by software from the paper's tables and supplementary files (Rummagene). Names were converted to human gene symbols, whatever the organism studied; row order is not kept.

Column: 40643_2021_Article_487.nxml-Table_1-System_identifier
Genes (19): FAU, HTR1E, PSMD1, RPS13, RPS15, RPS16, RPS17, RPS18, RPS19, RPS20, RPS21, RPS23, RPS24, RPS25, RPS26, RPS27, RPS28, RPS29, RPS5
